Paper: PMC6929508
Source: Rummagene, which extracts columns of genes from supplementary tables. Genes are given as human symbols even where the study used another organism, and not in the table's order.

Column: 12920_2019_645_MOESM1_ESM.docx-0-Gene_name
Caption: RNA samples were reverse transcribed into cDNA by SuperQuick Real-Time Master Mix (Catalog No. CW239**1**)  Additional file 1: Table S1. Primer information for RT-PCR in this study
Genes (11): AURKB, CCNB1, CCNB2, CDC20, CDK1, CENPE, GAPDH, H2BC21, KIF2C, MAD2L1, PCNA
